Paper: PMC11604531
Gene lists read by software from the paper's tables and supplementary files (Rummagene). Names were converted to human gene symbols, whatever the organism studied; row order is not kept.

Column: v1.xml-Table_1-PARP
Genes (14): PARP11 PARP2 PARP12 PARP4 PARP15 TIPARP PARP1 PARP10 PARP6 PARP3 PARP8 ZC3HAV1 PARP14 PARP16

Column: v1.xml-Table_1-Other_names
Genes (10): PARP3 PARP8 PARP16 PARP6 PARP2 PARP11 PARP10 PARP12 PARP1 PARP4

Column: v1.xml-Table_3-Gene
Genes (10): PARP11 HUWE1 PARP14 DTX2 TRIP12 DTX1 PARP12 DDHD2 RNF146 DTX4
